Source: Rummagene, which extracts columns of genes from supplementary tables. Genes are given as human symbols even where the study used another organism, and not in the table's order.

Genes (70): SOX13 EPS15 TLCD3B PSMD10 ZNF254 BICDL2 TNFAIP3 RNF151 TUBA4A PATE3 AHCTF1 RPL31 CCNL1 SPEG KLHL29 STYXL1 SKI CCZ1 TBCD CYB5R4 ZNF770 MTMR3 SON TBC1D3 ANKRD36 CNN2 AK3 PRSS36 VWA7 SRRM2 JPH3 RPS21 KRTAP10-10 PARP4 TFCP2 H2AC20 BRWD1 HOPX XRCC3 KCTD9 PRKRIP1 BBIP1 KIR3DL2 ACTL6B SYT3 HLA-C TIPE1 ZFYVE19 BMP8B C19orf44 AMZ1 GRIN2A CEACAM4 ALPP NFYC RPL36A-HNRNPH2 MED13 LRRD1 PLAAT5 RHBDL1 KRTAP19-2 KRTAP5-11 KRT3 CDV3 ZNF248 GOLGA2 NEURL1 MANEAL ABCA9 PTMA
Column: mmc4.xlsx-Global-GENE

Paper: PMC11708251
